Paper: PMC4177883
Source: Rummagene, which extracts columns of genes from supplementary tables. Genes are given as human symbols even where the study used another organism, and not in the table's order.

Column: pone.0108051.s010.xlsx-miRNA_up_mRNA_down-Unnamed_3
Caption: addition, 215 target pairs showed a reduced mRNA expression while their respective miRNAs increased (**Table S9**)  Experimentally validated down-regulated mRNA targets of up-regulated miRNAs. These miRNA-mRNA target pairs were identified using the miRTarBase database of experimentally validated miRNA targets. miRNAs that were up-regulated after ET-1 stimulation and their down-regulated targets are included in this list.(XLSX)  Click here for additional data file
Genes (134): ABAT ABCA8 ACOX2 ADAMTS6 ADGRG2 AKAP7 ALDH5A1 ANKRD36B ASPM ATAD2 BCL2L11 BMP2 BRCA1 BRCA2 CA14 CACNB2 CADPS2 CALN1 CAT CCDC34 CCNA2 CCNE2 CCNG2 CDC20 CDC7 CDCA7 CDKN2C CKLF CROT CTSV CYB561 CYP39A1 DHFR DNALI1 DNMT3B DPYSL2 DSCC1 DTL DUT EEF2K ELAVL2 ENOSF1 ERICH5 EZH2 FANCG FANCI FAS FEN1 FERMT1 FZD1 GINS1 GJA5 GLCCI1 GMNN GPR137C HERC5 HEY2 HMGCLL1 HSD17B11 IFIH1 IFIT1 IL17RB KCTD12 KIAA1217 KIF11 MCM10 MCM2 MCM3 MCM4 MCM5 MCM6 MCM7 MRAP2 MRE11 MSH2 NAALAD2 NFIA NME5 NUP62CL NXPH2 ODAM OIP5 OPRK1 PAK6 PBX1 PCLAF PCNA PDK4 PIR PLEKHG1 PLPP3 PLSCR4 PLXNC1 PPFIA2 PRDM16 PRIM1 PRIMA1 PRXL2B PSIP1 QDPR RASSF5 RBL1 REPS2 RFC5 RPS6KA5 RRM1 RRM2 SCN3A SEMA4D SFRP1 SLC16A14 SLC16A9 SLC44A1 SLC66A3 SOX5 SYNE2 TCEA3 TGFBR3 TMEM14A TMOD2 TOX TP53INP1 TRERF1 TRIM6 TTLL1 TTYH2 TXNDC16 TYMS UHRF1 XKR4 YPEL1 ZFP36L1 ZNF367 ZWINT

Column: pone.0108051.s008.xlsx-miRNA_up_mRNA_down-Unnamed_3
Caption: S6 and 152 down-regulated genes that are predicted primary targets of the up-regulated miRNAs (**Table S7**)  Computationally predicted down-regulated targets of up-regulated miRNAs. This is a list of predicted miRNA-mRNA target pairs as detected by the TargetScan database. Up-regulated miRNAs with down-regulated predicted targets are included in this list.(XLSX)  Click here for additional data file
Genes (150): ABAT ABCA8 ADAM22 ADAMTS6 ADGRG2 AKAP7 ALDH5A1 ANOS1 ATAD2 BCL2L11 BMP2 BRCA1 BRIP1 CACNA1D CACNB2 CADPS2 CALN1 CARMIL1 CAT CCDC34 CCNA2 CCNE2 CCNG2 CDC6 CDC7 CDCA7 CORIN CRACD CROT CX3CR1 CYB561 CYP39A1 DNMT3B DOK4 DPYSL2 DRD1 DSCC1 DTL EEF2K ELAVL2 EML1 ENOSF1 ENPP5 EZH2 FAM111A FAM117B FAM133A FAM161A FANCI FAS FAXDC2 FBXL4 FERMT1 FNDC5 FOXP2 FRAT1 G0S2 GJA5 GLCCI1 GPR137C GSTA4 GUCY1A1 HEY2 IMPA2 KCTD12 KIAA1217 KIF11 KIF20A LIX1 MAP2K6 MARCHF8 MBNL3 MCM3 MFAP2 MFAP3L MRE11 MSH2 NAGPA NAP1L2 NFIA NME5 NXPH2 OPRK1 PAK6 PALMD PBX1 PCLAF PDK4 PIK3IP1 PLEKHG1 PLPP3 PLSCR4 PLXNC1 PPFIA2 PRDM16 PRIMA1 PROM1 PSIP1 PTCH1 RAD51AP1 RASSF5 RBL1 REPS2 ROBO2 RPA1 RPS6KA5 RRM1 RRM2 RTN4RL1 SAMHD1 SCN2B SCN3A SCN7A SEMA4D SEMA6D SFRP1 SFRP2 SLC16A14 SLC16A9 SLC28A3 SLC44A1 SLC6A2 SNCA SNX10 SOX5 SPHKAP SYTL4 TCEA3 TCF19 TGFBR3 TIMELESS TMOD2 TMT1A TNFAIP8 TOX TP53INP1 TRERF1 TRIM6 TTYH2 UHRF1 WDR76 XKR4 YPEL1 ZC3HAV1 ZFP36L1 ZNF33B ZNF367 ZNF521 ZNF618 ZNF704

Column: pone.0108051.s009.xlsx-miRNA_down_mRNA_up-Unnamed_3
Caption: an increase in mRNA expression with a reduced expression of miRNAs upon ET-1 stimulation (**Table S8**)  Experimentally validated up-regulated mRNA targets of down-regulated miRNAs. These miRNA-mRNA target pairs were identified using the miRTarBase database of experimentally validated miRNA targets. This list includes known human mature miRNAs that had reduced expression after ET-1 stimulation and their mRNA targets were observed to be up-regulated in this study.(XLSX)  Click here for additional data file
Genes (68): ACTN1 AFG2A ANKRD13A CARD10 CCN1 CCN2 CD274 CD44 CD55 CLIP4 DNAJA4 EFHD1 EGFR EGR1 EHD1 ENDOD1 EPHA2 EPPK1 ERRFI1 FAM110C FLT1 FOS GADD45A GFOD1 HBEGF HK2 HSPA2 IER3 IFRD1 IL1RAP INPP5F IRS2 JAG1 JPH1 KLF5 KRT19 KRT80 LDLR LIMS1 LMCD1 LPL MELTF MYC NEDD9 NOP16 PCGF5 PHLDA2 PIM1 PLAU PRSS23 PTPRE PXDC1 RHOBTB3 RND3 SERPINE1 SGMS2 SLC7A1 SPRY4 TAGLN TBC1D22B TGFB2 THBD TNFRSF12A TNFRSF21 TPM3 UBASH3B VASH2 VMP1

Column: pone.0108051.s007.xlsx-miRNA_down_mRNA_up-Unnamed_3
Caption: predicted to be primary targets of the observed significantly down-regulated known mature human miRNAs (**Table S6**)  Computationally predicted up-regulated mRNA targets of down-regulated miRNAs. These miRNA-mRNA target pairs were detected using the TargetScan database. This list includes known human mature miRNAs that had reduced expression after ET-1 stimulation with their up-regulated mRNA targets.(XLSX)  Click here for additional data file
Genes (156): ACE2 ACTN1 ADAM12 ADAM19 ADAMTS15 AFG2A AIF1L AKAP12 ANKRD13A ATP1B4 AXL BCL6 BDNF BHLHE40 BHLHE41 CARD10 CAVIN4 CCN1 CCN2 CD24 CD274 CD44 CLCN5 CLDN1 CLIP4 COL12A1 COLQ CTIF DCLK1 DDAH1 DGKD DGKI DNAJA4 DSEL DUSP1 DUSP4 DUSP5 DUSP6 DUSP7 EFHD1 EGFR EGLN3 EGR3 EHD1 EMP1 ENAH ENDOD1 ENPEP EPHA2 ERRFI1 ETV5 FAM110C FAM43A FHL1 FJX1 FLNC FLT1 FOS FOSL2 GADD45A GADD45G GEM HBEGF HES1 HK2 IER3 IFRD1 IL6R INHBA INPP5F IRS2 ITGA4 JAG1 JPH1 KCNK3 KITLG KLF5 KLF6 KRT80 LDLR LIMS1 LIPG LOXL4 LRRC8B MAFF MAP2K1 MAP3K9 MASP1 MICAL2 MYPN NANOS1 NAV3 NEDD9 NEFM NIPAL4 NR4A3 NUAK1 P3H2 PCDH20 PCDH8 PCGF5 PDE10A PHLDA1 PICALM PIK3AP1 PIM1 PITPNM3 PLAU PRRX1 PRSS23 PTPRE RAPH1 RCAN1 RDH10 RFTN1 RGS4 RHOBTB3 RIPOR2 RND3 SERPINE1 SGMS2 SH3RF1 SHC3 SHC4 SHROOM3 SLC2A1 SLC6A6 SLC7A1 SORBS1 SORT1 SOX9 SPRY1 SPRY4 ST6GAL2 STAT4 STC1 SYNPO2 TAGLN TBC1D22B TENT5B TGFB2 THBD THBS1 TM4SF1 TMEM40 TNFRSF11B TPM3 TRIM37 TRIM9 TRIO UBASH3B UBE2J1 VASH2 VSIR WWC1 XIRP1

Column: pone.0108051.s003.xlsx-Sheet1-UBASH3B
Caption: PC2 and show differential expression between control-CMs and ET1-CMs, characterize an overlapping hypertrophic response (**Table S2**)  Differentially expressed genes contributing to principal component 2 when comparing in vitro hiPSC-CMs with in vivo human myocardial biopsies. (XLSX)  Click here for additional data file
Genes (484): ABAT ABCA8 ABCC6 ACE2 ACOX2 ACTA1 ACTN1 ADAM12 ADAM19 ADAM22 ADAMTS15 ADAMTS6 ADGRG2 AFG2A AIF1L AKAP12 AKAP7 ALDH1B1 ALDH5A1 AMPH ANKRD1 ANKRD13A ANKRD2 ANKRD36B ANOS1 AQP3 ASPM ATAD2 ATF3 ATP1B4 ATP23 AXL BCL2L11 BCL6 BDKRB2 BDNF BHLHE40 BHLHE41 BMP2 BRCA1 BRCA2 BRINP3 BRIP1 C11orf96 C3orf52 CA14 CACNA1D CACNA1G CACNB2 CADPS2 CALN1 CAMK2N1 CARD10 CARMIL1 CAT CAVIN4 CCDC34 CCL4 CCN1 CCN2 CCNA2 CCNE2 CCNG2 CD200 CD24 CD274 CD44 CD55 CD9 CDC20 CDC45 CDC6 CDC7 CDCA7 CDKN2C CENPH CENPK CENPU CEP162 CKLF CLCN5 CLDN1 CLGN CLIP4 CMBL CMPK2 CNRIP1 COL12A1 COLQ COQ8A CORIN CRACD CROT CSRP1 CTIF CTSV CX3CR1 CXXC4 CYB561 CYB5A CYP2J2 CYP39A1 DCLK1 DDAH1 DDIT4L DGKD DGKI DHFR DNAJA4 DNALI1 DNMT3B DOK4 DOK5 DPYSL2 DRD1 DSCC1 DSEL DSN1 DTL DUSP1 DUSP4 DUSP5 DUSP6 DUSP7 DUT EBPL EEF2K EFCAB7 EFHD1 EGFR EGLN3 EGR1 EGR3 EHD1 ELAVL2 EML1 EMP1 ENAH ENDOD1 ENOSF1 ENPEP ENPP5 EPHA2 EPPK1 ERRFI1 ETV5 EXO1 EZH2 FAM110C FAM111A FAM117B FAM133A FAM161A FAM43A FANCD2 FANCG FANCI FAS FAXDC2 FBXL4 FEN1 FERMT1 FHL1 FILIP1L FJX1 FLNC FLT1 FNDC5 FOS FOSL2 FOXP2 FRAT1 FZD1 G0S2 GABRA2 GADD45A GADD45G GDF15 GEM GFOD1 GINS1 GINS2 GINS3 GJA5 GLCCI1 GLMP GMNN GPR137C GSTA4 GUCY1A1 HAUS1 HBEGF HELLS HERC5 HERC6 HES1 HEY2 HK2 HMGCLL1 HSD17B11 HSPA2 ICAM4 IER3 IFIH1 IFIT1 IFRD1 IL17B IL17RB IL1RAP IL6R IMPA2 INHBA INPP5F IRS2 ITGA4 ITGB3BP JAG1 JPH1 KCNK3 KCTD12 KIAA1217 KIF11 KIF20A KITLG KIZ KLF5 KLF6 KNTC1 KRT18 KRT19 KRT8 KRT80 LDLR LIMS1 LIPG LIX1 LMCD1 LOXL4 LPCAT4 LPL LRRC39 LRRC8B MAFF MAGEE1 MAP2K1 MAP2K6 MAP3K7CL MAP3K9 MARCHF11 MARCHF8 MASP1 MBNL3 MCM10 MCM2 MCM3 MCM4 MCM5 MCM6 MCM7 MELTF MFAP2 MFAP3L MGAT4C MICAL2 MRAP2 MRE11 MRI1 MSH2 MTCL1 MYC MYOF MYOZ2 MYPN NAALAD2 NABP1 NAGPA NANOS1 NAP1L2 NAV3 NDC80 NEB NEDD9 NEFM NFIA NIPAL4 NME5 NMU NOP16 NPPB NR4A3 NRAP NUAK1 NUDT6 NUP62CL NUSAP1 NXPH2 ODAM OIP5 OPRK1 OSGEPL1 P2RX5 P2RY14 P3H2 PABPC5 PAK6 PALMD PARPBP PBX1 PCDH20 PCDH8 PCGF5 PCLAF PCNA PDE10A PDK4 PDLIM4 PDYN PHLDA1 PHLDA2 PICALM PIK3AP1 PIK3IP1 PIM1 PIR PITPNM3 PLAC1 PLAU PLCXD1 PLEKHG1 PLPP3 PLSCR4 PLXNC1 POLD3 POLE2 PPFIA2 PRDM16 PRIM1 PRIMA1 PROM1 PROSER2 PRRX1 PRSS23 PRTFDC1 PRXL2B PSIP1 PSPH PTCH1 PTPRE PXDC1 QDPR RAD51 RAD51AP1 RADIL RAPH1 RASSF5 RBL1 RCAN1 RDH10 REPS2 RFC3 RFC5 RFTN1 RGS4 RHOBTB3 RIPOR2 RMI2 RNASEH2A RND3 RNFT2 ROBO2 RPA1 RPS6KA5 RRM1 RRM2 RTN4RL1 SAMD13 SAMHD1 SCN2B SCN3A SCN7A SELENOP SEMA4D SEMA6D SERPINE1 SFRP1 SFRP2 SGMS2 SGPP2 SH3RF1 SHC3 SHC4 SHROOM3 SLC16A14 SLC16A9 SLC28A3 SLC2A1 SLC44A1 SLC66A3 SLC6A2 SLC6A6 SLC7A1 SNCA SNX10 SORBS1 SORT1 SOX5 SOX9 SPHKAP SPRY1 SPRY4 ST6GAL2 STAMBPL1 STAT4 STC1 STEAP2 SYNE2 SYNJ2 SYNPO2 SYNPR SYTL4 TAGLN TBC1D22B TCEA3 TCF19 TENT5B TFPI2 TGFB2 TGFBR3 THBD THBS1 TIMELESS TM4SF1 TMEM107 TMEM14A TMEM158 TMEM217 TMEM218 TMEM40 TMOD2 TMT1A TNFAIP8 TNFRSF11B TNFRSF12A TNFRSF21 TOX TP53INP1 TPM3 TRERF1 TRIM37 TRIM55 TRIM58 TRIM6 TRIM9 TRIO TRPC4 TTLL1 TTYH2 TUBA4A TUBB2A TXNDC16 TYMS UBE2J1 UHRF1 VASH2 VCAM1 VMP1 VSIR VWA5A WDR76 WWC1 XIRP1 XKR4 XRCC4 YPEL1 ZC3HAV1 ZFP36L1 ZNF33B ZNF367 ZNF469 ZNF521 ZNF618 ZNF704 ZNF804A ZWINT
